Gene lists read by software from the paper's tables and supplementary files (Rummagene). Names were converted to human gene symbols, whatever the organism studied; row order is not kept.

Genes (5): CYP7A1, CYP8B1, LDLR, RPL27, SREBF2
Column: main.nxml--Name
Caption: from the Harvard PrimerBank and ordered from Eurogentec (Liège, Belgium) and are presented in **Table 1**  Primer sequences used for RT-qPCRForwardCYP7A1CYP8B1SREBP2LDLRRPL27

Genes (11): ANGPTL4, ATF4, CXCL10, CYP7A1, CYP8B1, HMGCR, LSS, SLC22A10, SLC7A11, THRSP, YARS1
Column: mmc1.docx-2-Genes
Caption: Multimedia component 1

Paper: PMC9890272
